Gene lists read by software from the paper's tables and supplementary files (Rummagene). Names were converted to human gene symbols, whatever the organism studied; row order is not kept.

Genes (1391): A4GALT, AAGAB, AARS1, AARS2, AASS, ABAT, ABCA1, ABCA12, ABCB11, ABCB4, ABCB6, ABCB7, ABCC2, ABCC6, ABCC8, ABCD1, ABCD3, ABCD4, ABCG5, ABCG8, ABHD12, ABHD16A, ABHD5, ACACA, ACACB, ACAD8, ACAD9, ACADM, ACADS, ACADSB, ACADVL, ACAT1, ACAT2, ACBD5, ACER3, ACO2, ACOX1, ACOX2, ACSF3, ACSL4, ACY1, ADA, ADA2, ADAR, ADARB1, ADAT3, ADCK2, ADK, ADSL, ADSS1, AFG2A, AFG3L2, AGA, AGK, AGL, AGMO, AGPAT2, AGPS, AGXT, AGXT2, AHCY, AICDA, AIFM1, AIMP1, AIMP2, AK1, AK2, AK7, AKR1C2, AKR1D1, AKT2, ALAD, ALAS2, ALDH18A1, ALDH1L2, ALDH3A2, ALDH4A1, ALDH5A1, ALDH6A1, ALDH7A1, ALDOA, ALDOB, ALG1, ALG11, ALG12, ALG13, ALG14, ALG2, ALG3, ALG6, ALG8, ALG9, ALOX12B, ALOXE3, ALPI, ALPL, AMACR, AMN, AMPD1, AMPD2, AMPD3, AMT, ANGPTL3, AP1B1, AP1G1, AP1S1, AP1S2, AP2S1, AP3B1, AP3B2, AP3D1, AP4B1, AP4E1, AP4M1, AP4S1, AP5Z1, APOA1, APOA5, APOB, APOC2, APOC3, APOE, APOO, APPL1, APRT, AR, ARCN1, ARFGEF2, ARG1, ARSA, ARSB, ARSG, ARSK, ASAH1, ASL, ASNS, ASPA, ASPNAT, ASS1, ATAD1, ATAD3A, ATG5, ATG7, ATIC, ATP13A2, ATP13A3, ATP5F1A, ATP5F1D, ATP5F1E, ATP5MK, ATP5PO, ATP6AP1, ATP6AP2, ATP6V0A2, ATP6V1A, ATP6V1E1, ATP7A, ATP7B, ATP8A2, ATP8B1, ATPAF2, AUH, B3GALNT2, B3GALT6, B3GAT3, B3GLCT, B4GALNT1, B4GALT1, B4GALT7, B4GAT1, BAAT, BBOX1, BCAP31, BCAT2, BCKDHA, BCKDHB, BCKDK, BCS1L, BLK, BLOC1S3, BLOC1S6, BLVRA, BMP6, BMS1, BOLA3, BPGM, BPNT2, BSCL2, BTD, C1GALT1C1, C1QBP, C2orf69, CA5A, CAD, CAMLG, CANT1, CARS1, CARS2, CAT, CBLIF, CBS, CCS, CD320, CEP89, CERS1, CERS2, CERS3, CERT1, CETP, CHAT, CHCHD10, CHCHD2, CHKB, CHRNE, CHST11, CHST14, CHST3, CHST6, CHSY1, CLCN2, CLN3, CLN5, CLN6, CLN8, CLP1, CLPB, CLPP, CLPX, CLTC, CMPK2, COA3, COA5, COA6, COA7, COA8, COASY, COG1, COG2, COG4, COG5, COG6, COG7, COG8, COPA, COPB2, COQ2, COQ4, COQ5, COQ6, COQ7, COQ8A, COQ8B, COQ9, COX10, COX14, COX15, COX16, COX20, COX4I1, COX4I2, COX5A, COX6A1, COX6A2, COX6B1, COX7B, COX8A, COXFA4, CP, CPOX, CPS1, CPT1A, CPT1C, CPT2, CRAT, CREB3L3, CRLS1, CRPPA, CSGALNACT1, CTH, CTNS, CTPS1, CTSA, CTSB, CTSC, CTSD, CTSF, CTSK, CUBN, CYB561, CYB5A, CYB5R3, CYC1, CYCS, CYP11A1, CYP11B1, CYP11B2, CYP17A1, CYP19A1, CYP21A2, CYP27A1, CYP2U1, CYP4F22, CYP51A1, CYP7A1, CYP7B1, D2HGDH, DALRD3, DARS1, DARS2, DBH, DBT, DCXR, DDC, DDHD1, DDHD2, DDOST, DEGS1, DGAT1, DGKE, DGUOK, DHCR24, DHCR7, DHDDS, DHFR, DHODH, DHTKD1, DIABLO, DKC1, DLAT, DLD, DLG4, DLST, DMGDH, DNA2, DNAJC12, DNAJC19, DNAJC21, DNAJC5, DNAJC6, DNM1, DNM1L, DNM2, DPAGT1, DPM1, DPM2, DPM3, DPYD, DPYS, DSE, DTNBP1, DTYMK, DUT, DYM, DYNC1H1, EARS2, EBP, ECHS1, EDEM3, EFL1, EHHADH, EIF6, ELAC2, ELOVL1, ELOVL4, ELOVL5, ELP1, ELP2, EMC1, EMG1, ENO3, ENPP1, ENTPD1, EOGT, EPG5, EPHX1, EPM2A, EPRS1, ERAL1, ESR1, ESR2, ETFA, ETFB, ETFDH, ETHE1, EXT1, EXT2, EXTL3, FA2H, FAAH2, FAH, FAM20B, FAR1, FARS2, FARSA, FARSB, FASTKD2, FBP1, FBXL4, FCSK, FDFT1, FDPS, FDX2, FDXR, FECH, FH, FIG4, FKRP, FKTN, FLAD1, FMO3, FOLR1, FOXRED1, FTCD, FTH1, FTL, FTSJ1, FUCA1, FUT8, FXN, G6PC1, G6PC3, G6PD, GAA, GABBR2, GABRA1, GABRA6, GABRB1, GABRB2, GABRB3, GABRD, GABRG2, GAD1, GALC, GALE, GALK1, GALM, GALNS, GALNT14, GALNT2, GALNT3, GALT, GAMT, GANAB, GARS1, GATA1, GATB, GATC, GATM, GBA1, GBA2, GBE1, GCDH, GCH1, GCK, GCLC, GDAP1, GET3, GET4, GFER, GFM1, GFM2, GFPT1, GFUS, GGCX, GGPS1, GGT1, GK, GLA, GLB1, GLDC, GLRA1, GLRB, GLRX5, GLS, GLUD1, GLUL, GLYCTK, GM2A, GMPPA, GMPPB, GNE, GNMT, GNPAT, GNPNAT1, GNPTAB, GNPTG, GNS, GON7, GORAB, GOSR2, GOT2, GPAA1, GPD1, GPHN, GPI, GPIHBP1, GPT2, GPX4, GRHPR, GRIA2, GRIA3, GRIA4, GRID2, GRIK2, GRIN1, GRIN2A, GRIN2B, GRIN2D, GRM1, GRM6, GRN, GSR, GSS, GSTZ1, GTPBP3, GUF1, GUSB, GYG1, GYG2, GYS1, GYS2, H6PD, HAAO, HACD1, HADH, HADHA, HADHB, HAL, HAMP, HAO1, HARS1, HARS2, HCCS, HCFC1, HEPHL1, HEXA, HEXB, HFE, HGD, HGSNAT, HIBADH, HIBCH, HJV, HK1, HLCS, HMBS, HMGCL, HMGCS2, HMOX1, HNF1A, HNF1B, HNF4A, HOGA1, HPD, HPGD, HPRT1, HPS1, HPS3, HPS4, HPS5, HPS6, HS2ST1, HS6ST1, HS6ST2, HSD11B1, HSD11B2, HSD17B10, HSD17B3, HSD17B4, HSD3B2, HSD3B7, HSPA9, HSPD1, HSPE1, HTRA2, HYAL1, IARS1, IARS2, IBA57, IDH1, IDH2, IDH3A, IDH3B, IDS, IDUA, IFIH1, IL1RAPL1, IMPDH1, IMPDH2, INPP5E, INPP5K, INPPL1, INS, INSR, ISCA1, ISCA2, ISCU, ITPA, ITPR1, ITPR2, IVD, JAGN1, KARS1, KCNJ11, KCTD7, KDSR, KHK, KIF1A, KIF5A, KIF5C, KLF11, KMO, KYNU, L2HGDH, LACC1, LAGE3, LAMP2, LARGE1, LARS1, LARS2, LBR, LCAT, LCT, LDHA, LDHB, LDHD, LDLR, LDLRAP1, LFNG, LIAS, LIPA, LIPC, LIPE, LIPH, LIPN, LIPT1, LIPT2, LMAN1, LMBRD1, LMF1, LONP1, LPA, LPAR6, LPIN1, LPIN2, LPL, LRPPRC, LRRK2, LSS, LTV1, LYRM4, LYRM7, LYST, MAGT1, MAN1B1, MAN2B1, MAN2B2, MAN2C1, MANBA, MAOA, MARS1, MARS2, MAT1A, MAT2A, MBOAT7, MBTPS1, MC2R, MCAT, MCCC1, MCCC2, MCEE, MCFD2, MCOLN1, MDH1, MDH2, MECR, MFF, MFN2, MFSD2A, MFSD8, MGAT2, MGME1, MICOS13, MICU1, MICU2, MIEF2, MIPEP, MLPH, MLYCD, MMAA, MMAB, MMACHC, MMADHC, MMUT, MOCOS, MOCS1, MOCS2, MOCS3, MOGS, MPC1, MPDU1, MPI, MPST, MPV17, MRAP, MRM2, MRPL12, MRPL24, MRPL3, MRPL44, MRPS14, MRPS16, MRPS2, MRPS22, MRPS23, MRPS25, MRPS28, MRPS34, MRPS7, MSMO1, MSTO1, MT-ATP6, MT-ATP8, MT-CO1, MT-CO2, MT-CO3, MT-CYB, MT-ND1, MT-ND2, MT-ND3, MT-ND4, MT-ND4L, MT-ND5, MT-ND6, MTAP, MTFMT, MTHFD1, MTHFR, MTHFS, MTM1, MTMR2, MTO1, MTPAP, MTR, MTRFR, MTRR, MTTP, MVD, MVK, MYO5A, NADK2, NADSYN1, NAGA, NAGLU, NAGS, NANS, NAPB, NARS1, NARS2, NAXD, NAXE, NBAS, NBEAL2, NDST1, NDUFA1, NDUFA10, NDUFA11, NDUFA12, NDUFA13, NDUFA2, NDUFA6, NDUFA8, NDUFA9, NDUFAF1, NDUFAF2, NDUFAF3, NDUFAF4, NDUFAF5, NDUFAF6, NDUFAF7, NDUFAF8, NDUFB10, NDUFB11, NDUFB3, NDUFB7, NDUFB8, NDUFB9, NDUFC2, NDUFS1, NDUFS2, NDUFS3, NDUFS4, NDUFS6, NDUFS7, NDUFS8, NDUFV1, NDUFV2, NEU1, NEUROD1, NFE2L2, NFS1, NFU1, NGLY1, NHLRC1, NHP2, NME3, NMNAT1, NNT, NOP10, NPC1, NPC2, NPL, NPM1, NR1H4, NR3C1, NR3C2, NSDHL, NSUN2, NSUN3, NT5C3A, NT5E, NUBPL, NUDT15, NUP107, NUP133, NUS1, OAS1, OAT, OCRL, ODC1, OGDH, OGDHL, OGT, OPA1, OPA3, OPLAH, OSGEP, OSTC, OTC, OXA1L, OXCT1, PAH, PAICS, PAM16, PANK2, PAPSS2, PARN, PARS2, PAX4, PC, PCBD1, PCCA, PCCB, PCK1, PCK2, PCSK9, PCYT1A, PCYT2, PDE12, PDHA1, PDHB, PDHX, PDK3, PDP1, PDPR, PDSS1, PDSS2, PDX1, PDXK, PDZK1IP1, PEPD, PET100, PET117, PEX1, PEX10, PEX11B, PEX12, PEX13, PEX14, PEX16, PEX19, PEX2, PEX26, PEX3, PEX5, PEX6, PEX7, PFKM, PGAM2, PGAP1, PGAP2, PGAP3, PGK1, PGM1, PGM3, PHGDH, PHKA1, PHKA2, PHKB, PHKG2, PHYH, PHYKPL, PI4K2A, PI4KA, PIGA, PIGB, PIGC, PIGF, PIGG, PIGH, PIGK, PIGL, PIGM, PIGN, PIGO, PIGP, PIGQ, PIGS, PIGT, PIGU, PIGV, PIGW, PIGY, PIK3C2A, PIK3CA, PIK3CD, PIK3R1, PIK3R2, PIK3R5, PIKFYVE, PINK1, PIP5K1C, PISD, PITRM1, PKLR, PLA2G4A, PLA2G6, PLCB1, PLCB3, PLCB4, PLCD1, PLCE1, PLCG2, PLCH1, PLIN1, PLIN5, PLPBP, PMM2, PMPCA, PMPCB, PMVK, PNKD, PNP, PNPLA1, PNPLA2, PNPLA4, PNPLA6, PNPLA8, PNPO, PNPT1, POFUT1, POGLUT1, POLG, POLG2, POLR1A, POLR1B, POLR1C, POLR1D, POLR3A, POLR3B, POLR3GL, POLR3H, POLR3K, POLRMT, POMGNT1, POMGNT2, POMK, POMT1, POMT2, POP1, POR, PPA2, PPCS, PPM1K, PPOX, PPT1, PRKAG2, PRKCSH, PRKN, PRODH, PRODH2, PRORP, PRPS1, PRRT2, PSAP, PSAT1, PSPH, PSTPIP1, PTCD3, PTDSS1, PTEN, PTRH2, PTS, PUS1, PUS3, PYCR1, PYCR2, PYGL, PYGM, QARS1, QDPR, QRSL1, RAB18, RAB23, RAB27A, RAB3GAP1, RAB3GAP2, RAB7A, RARS1, RARS2, RBCK1, RBM28, RBSN, RFT1, RFX6, RIC3, RINT1, RMND1, RMP64, RNASEH1, RNASEH2A, RNASEH2B, RNASEH2C, RNASET2, RNF31, RPIA, RPL10, RPL11, RPL13, RPL15, RPL18, RPL21, RPL26, RPL27, RPL35, RPL35A, RPL3L, RPL5, RPS10, RPS15A, RPS17, RPS19, RPS20, RPS23, RPS24, RPS26, RPS27, RPS28, RPS29, RPS7, RPSA, RRM2B, RTN4IP1, RUBCN, RXYLT1, SACS, SAMHD1, SAR1B, SARDH, SARS1, SARS2, SAT1, SBDS, SBF1, SBF2, SC5D, SCARB1, SCARB2, SCO1, SCO2, SCP2, SCYL1, SCYL2, SDHA, SDHAF1, SDHAF2, SDHB, SDHC, SDHD, SDR9C7, SEC23A, SEC23B, SECISBP2, SELENBP1, SELENOI, SEPSECS, SERAC1, SFXN4, SGMS2, SGPL1, SGSH, SHMT2, SHPK, SI, SLC10A1, SLC10A2, SLC10A7, SLC11A2, SLC13A3, SLC13A5, SLC16A1, SLC17A5, SLC18A2, SLC19A1, SLC19A2, SLC19A3, SLC1A1, SLC1A2, SLC1A3, SLC1A4, SLC22A12, SLC22A5, SLC25A1, SLC25A10, SLC25A11, SLC25A12, SLC25A13, SLC25A15, SLC25A19, SLC25A20, SLC25A21, SLC25A22, SLC25A24, SLC25A26, SLC25A3, SLC25A32, SLC25A38, SLC25A4, SLC25A42, SLC25A46, SLC26A1, SLC26A2, SLC26A6, SLC27A4, SLC27A5, SLC28A1, SLC29A1, SLC29A3, SLC2A1, SLC2A10, SLC2A2, SLC2A9, SLC30A10, SLC30A2, SLC30A5, SLC30A9, SLC33A1, SLC35A1, SLC35A2, SLC35A3, SLC35C1, SLC35D1, SLC36A2, SLC37A4, SLC38A8, SLC39A13, SLC39A14, SLC39A4, SLC39A7, SLC39A8, SLC3A1, SLC40A1, SLC45A1, SLC46A1, SLC51A, SLC51B, SLC52A1, SLC52A2, SLC52A3, SLC5A1, SLC5A2, SLC5A6, SLC5A7, SLC6A1, SLC6A17, SLC6A19, SLC6A2, SLC6A3, SLC6A5, SLC6A6, SLC6A8, SLC6A9, SLC7A14, SLC7A2, SLC7A3, SLC7A5, SLC7A7, SLC7A9, SLC9A7, SLCO2A1, SLIRP, SMPD1, SMPD4, SMS, SNAP25, SNAP29, SNX14, SORCS3, SORD, SPART, SPG11, SPG7, SPNS2, SPR, SPTLC1, SPTLC2, SQOR, SRD5A2, SRD5A3, SSBP1, SSR3, SSR4, ST3GAL3, ST3GAL5, STAP1, STAR, STAT2, STEAP3, STING1, STS, STT3A, STT3B, STX11, STX1B, STX5, STXBP1, STXBP2, SUCLA2, SUCLG1, SUGCT, SULT2B1, SUMF1, SUOX, SURF1, SV2A, SYN1, SYNJ1, SYT1, SYT14, SYT2, TACO1, TAF1A, TALDO1, TANGO2, TARS1, TARS2, TAT, TBC1D24, TBCK, TBK1, TBXAS1, TCN1, TCN2, TCOF1, TDO2, TECPR2, TECR, TF, TFAM, TFR2, TFRC, TH, THAP11, THG1L, THUMPD1, TIMM22, TIMM50, TIMM8A, TIMMDC1, TK2, TKFC, TKT, TLCD3B, TMEM126A, TMEM126B, TMEM165, TMEM70, TMLHE, TMPRSS6, TOMM70, TOP3A, TOR1A, TP53RK, TPI1, TPK1, TPMT, TPP1, TPRKB, TRAK1, TRAPPC11, TRAPPC12, TRAPPC2, TRAPPC2L, TRAPPC4, TRAPPC6B, TRAPPC9, TREH, TREX1, TRIP11, TRIT1, TRMT1, TRMT10A, TRMT10C, TRMT5, TRMU, TRNT1, TSEN15, TSEN2, TSEN34, TSEN54, TSFM, TSR2, TTC19, TTPA, TUFM, TUSC3, TWNK, TXN2, TXNRD2, TYMP, TYR, UBIAD1, UBTF, UCP2, UGCG, UGDH, UGP2, UGT1A1, UMPS, UNC13D, UNG, UPB1, UQCC2, UQCC3, UQCRB, UQCRC1, UQCRC2, UQCRFS1, UQCRQ, UROC1, UROD, UROS, VAC14, VAMP1, VAMP2, VAPB, VARS1, VARS2, VIPAS39, VKORC1, VLDLR, VMA12, VMA21, VMA22, VPS11, VPS13A, VPS13B, VPS13C, VPS13D, VPS16, VPS33A, VPS33B, VPS41, VPS45, VPS4A, VPS50, WARS1, WARS2, WDR4, WDR45, XDH, XPNPEP3, XYLT1, XYLT2, YARS1, YARS2, YIF1B, YME1L1, YRDC, ZFYVE26, ZNF143
Column: mmc2.xlsx-Table_S3_ICIMD-Gene

Paper: PMC11810702
